Paper: PMC8836869
Gene lists read by software from the paper's tables and supplementary files (Rummagene). Names were converted to human gene symbols, whatever the organism studied; row order is not kept.

Column: ijms-23-01784.nxml--Gene_Name
Caption: where cDNA of 42 samples and 24 TaqMan Gene Expression assays (ThermoFisher Scientific, see **Table 1**)  List of TaqMan gene expression assays (Thermo Fisher Scientific) used for RT-qPCRGAPDHHPRT1COL1A2COL1ATGFBITHBS1DAB2S100A4P2RX7STMN4SOX10ERBB3ACSBG1KCNF1OLIG2NOTCH1NFKB1CD133 (PROM1)SOX2OCT4 (POU5F1B)CD15 (FUT4)GFAPTUB33Cathepsin X (CTSZ)
Genes (18): GAPDH HPRT1 SOX2 NFKB1 S100A4 SOX10 NOTCH1 GFAP COL1A2 DAB2 ERBB3 OLIG2 THBS1 P2RX7 KCNF1 STMN4 ACSBG1 TGFBI
